Gene lists read by software from the paper's tables and supplementary files (Rummagene). Names were converted to human gene symbols, whatever the organism studied; row order is not kept.

Genes (20): CXCL8, IL5, CCL17, IL9, CXCL11, CXCL10, IL17F, CCL3, CXCL9, IL17A, IL22, CCL2, IL6, CCL4, IL4, IL13, IL10, CCL20, CCL11, IL2
Column: BLOODA_ADV-2026-021463-mmc1.pdf-1-Analyte

Genes (6): CCL2, CCL20, CCL3, CCL17, CCL11, CCL4
Column: BLOODA_ADV-2026-021463-mmc1.pdf-2-Chemokines1

Paper: PMC13770619
